Paper: PMC8602249 (part 2 of 2)
Source: Rummagene, which extracts columns of genes from supplementary tables. Genes are given as human symbols even where the study used another organism, and not in the table's order.

Column: 41598_2021_1140_MOESM12_ESM.xlsx-Metabolism_pathways-Unnamed_14
Caption: of Genes and Genomes were downloaded from the Molecular Signatures Database (MSigDB; https://www.gsea-msigdb.org/) (Table **S2**)  Supplementary Table 2
Genes (38): ACADM, ACP2, ADH1A, ADH1B, ADH4, ADSL, AFMID, AGK, ALOX15B, ARSA, CA14, DGKZ, ENOPH1, GALT, GFPT1, GSTZ1, HADH, HADHA, HK1, LDHB, LDHC, MARS2, METTL2B, MGST1, NANS, NMRK1, NOS3, PFKFB2, PHGDH, PLA2G10, PLA2G2D, PLA2G2E, POLR2K, SYNJ2, TAT, UCKL1, UGT1A9, UROS

Column: 41598_2021_1140_MOESM12_ESM.xlsx-Metabolism_pathways-Unnamed_15
Caption: of Genes and Genomes were downloaded from the Molecular Signatures Database (MSigDB; https://www.gsea-msigdb.org/) (Table **S2**)  Supplementary Table 2
Genes (39): ACP5, ACSM1, ADH5, ALDH3B1, ALDH7A1, ALOX15, BCO1, BHMT, CYP2S1, DDC, DHODH, DMGDH, ECHS1, ETNK1, G6PC2, GBA3, GLUD1, GPT2, HADHB, HCCS, HYI, LDHD, MGST3, MIF, MTMR1, NME6, NOS2, NT5C1A, OGDH, PIP4K2B, PLA2G10, PLA2G2A, PLA2G3, SCLY, SPHK1, TKFC, UGDH, UGT2B11, UPB1

Column: 41598_2021_1140_MOESM12_ESM.xlsx-Metabolism_pathways-Unnamed_16
Caption: of Genes and Genomes were downloaded from the Molecular Signatures Database (MSigDB; https://www.gsea-msigdb.org/) (Table **S2**)  Supplementary Table 2
Genes (39): ACO2, ADH1C, ADH7, AGPAT3, AHCYL1, ALDH3B2, ALDH7A1, ALDH9A1, CA9, CYB5R3, DDO, DGKE, GLA, GOT2, GSTA3, GSTO1, GUSB, HADHA, HAGHL, HMGCL, JMJD7-PLA2G4B, MTMR2, NAA80, NOS1, PAFAH2, PFKFB1, PLA2G12A, PLA2G4A, PLCD3, POLD3, POLR1D, QPRT, RDH10, SGPL1, SHMT2, TPH1, TPMT, UGT2A1, UGT2B11

Column: 41598_2021_1140_MOESM12_ESM.xlsx-Metabolism_pathways-Unnamed_17
Caption: of Genes and Genomes were downloaded from the Molecular Signatures Database (MSigDB; https://www.gsea-msigdb.org/) (Table **S2**)  Supplementary Table 2
Genes (36): ACOX1, ACSS1, ADH1A, ADH4, ADSS1, AKR1B10, ALDH3A2, ALDH9A1, AOC3, AWAT2, CA1, CDO1, CYP26A1, CYP3A43, CYP4A22, DBH, DGKD, GANC, GFPT1, GGT7, GOT2, GSTM1, GUSB, HADHA, IL4I1, NAMPT, NAT1, NEU3, PIKFYVE, PLA2G2A, PLA2G6, PNPT1, POLR2L, SRR, TREH, UGT2B10

Column: 41598_2021_1140_MOESM12_ESM.xlsx-Metabolism_pathways-Unnamed_18
Caption: of Genes and Genomes were downloaded from the Molecular Signatures Database (MSigDB; https://www.gsea-msigdb.org/) (Table **S2**)  Supplementary Table 2
Genes (36): ACY3, ADH5, ADH6, ADH7, AGPAT4, ALDH3A2, AMY1A, APIP, CES5A, DDC, DPYS, ECHS1, FCSK, FPGT, FTMT, GGT5, GLS, GLUL, GPX7, GSTA5, IMPA1, LCT, LDHB, NME1-NME2, NT5C, PCCB, PCYT1A, PLA2G2E, PLA2G4A, PLA2G4E, PLA2G5, POLR2K, PSAT1, SMPD4, UGT2B11, UGT2B7

Column: 41598_2021_1140_MOESM12_ESM.xlsx-Metabolism_pathways-Unnamed_19
Caption: of Genes and Genomes were downloaded from the Molecular Signatures Database (MSigDB; https://www.gsea-msigdb.org/) (Table **S2**)  Supplementary Table 2
Genes (36): ACYP2, ADH6, AFMID, AKR1B1, ALDH9A1, AMT, AMY1B, BHMT, CYP2A13, CYP2C9, DGKH, DPYD, GAD1, GALK2, GOT1, GSTA4, GSTO1, HEMK1, HIBCH, IMPA2, KHK, MAT2B, METTL2B, MGST2, NANP, NMNAT3, P4HA1, PDE11A, PLA2G10, PLA2G12B, PLA2G1B, PLA2G5, POLA2, SGMS1, UGT1A9, UGT2B4

Column: 41598_2021_1140_MOESM12_ESM.xlsx-Metabolism_pathways-Unnamed_20
Caption: of Genes and Genomes were downloaded from the Molecular Signatures Database (MSigDB; https://www.gsea-msigdb.org/) (Table **S2**)  Supplementary Table 2
Genes (34): ACER3, ACSL6, ADH1A, ADH1B, AMY1C, AOC1, AWAT2, CYB5R1, CYP1A1, EHHADH, FBP1, G6PC1, GAD1, GAD2, GLDC, GPX6, HAL, JMJD7-PLA2G4B, LCMT2, LDHAL6B, MAT1A, ME1, MGST1, MLYCD, MMAB, PIP5K1A, PLA2G12B, PLA2G2A, PLA2G4B, PNLIPRP2, PNP, POLD3, UGT2A3, UPRT

Column: 41598_2021_1140_MOESM12_ESM.xlsx-Metabolism_pathways-Unnamed_21
Caption: of Genes and Genomes were downloaded from the Molecular Signatures Database (MSigDB; https://www.gsea-msigdb.org/) (Table **S2**)  Supplementary Table 2
Genes (34): ACYP1, ADH1B, ALDH1A3, ALDH3A2, ALDH7A1, AMY2A, ASNS, CANT1, CERK, CHPT1, CYP1A2, CYP26C1, DLD, FECH, FMO1, FPGT, GOT2, GSTA5, GSTM4, HADHA, LCMT1, MTMR2, NMNAT2, PCCA, PIP5K1B, PLA2G2F, PLA2G4A, PLA2G4B, PNLIPRP1, POLR2L, TAT, UGP2, UGT1A4, UROC1

Column: 41598_2021_1140_MOESM12_ESM.xlsx-Metabolism_pathways-Unnamed_22
Caption: of Genes and Genomes were downloaded from the Molecular Signatures Database (MSigDB; https://www.gsea-msigdb.org/) (Table **S2**)  Supplementary Table 2
Genes (34): ACSM3, ADH1C, AGXT, AHCYL1, AK1, ALDH7A1, ALDH9A1, CA13, CBS, CYP1B1, CYP2C19, CYP3A7, FMO2, GAMT, GGCT, HEXB, HK2, HMOX1, ISYNA1, LAP3, MBOAT1, MGST2, NME4, NT5E, PGM1, PLA2G2C, PLA2G5, PLA2G7, PNLIP, SMPD2, SMS, TRMT11, UGT1A1, UGT2B11

Column: 41598_2021_1140_MOESM12_ESM.xlsx-Metabolism_pathways-Unnamed_23
Caption: of Genes and Genomes were downloaded from the Molecular Signatures Database (MSigDB; https://www.gsea-msigdb.org/) (Table **S2**)  Supplementary Table 2
Genes (34): ADH4, AGMAT, AHCYL2, AKR1B1, ALDH3A2, ALDH3B1, AOC1, ASMT, CTH, CYP2C8, DGAT1, ENPP7, GAD2, GLUL, GSTM3, HEXA, HK3, HMOX2, INPP5J, LDHAL6B, MGST1, MGST3, MTAP, NADK, NME1, NME1-NME2, PLA2G2D, PLA2G2F, PLA2G6, PSPH, PTGS2, PYGB, UGT1A1, UGT2B17

Column: 41598_2021_1140_MOESM12_ESM.xlsx-Metabolism_pathways-Unnamed_24
Caption: of Genes and Genomes were downloaded from the Molecular Signatures Database (MSigDB; https://www.gsea-msigdb.org/) (Table **S2**)  Supplementary Table 2
Genes (31): ACSM4, ADH4, AGXT, AK2, ALDH7A1, B4GALT2, CTH, CYP2B6, CYP2C9, DEGS1, ECHS1, FMO3, GLYCTK, GOT1, GSTM2, HK1, HK2, INPP5K, MAT2B, ME2, MGST3, NIT2, NME2, NNMT, PLA2G12B, PLA2G2E, PLPP1, PYGM, SUCLG1, UGT1A3, UGT2B11

Column: 41598_2021_1140_MOESM12_ESM.xlsx-Metabolism_pathways-Unnamed_25
Caption: of Genes and Genomes were downloaded from the Molecular Signatures Database (MSigDB; https://www.gsea-msigdb.org/) (Table **S2**)  Supplementary Table 2
Genes (31): ADH5, AK4, ALDH3B2, ALDH9A1, ALDOA, DLD, FTCD, GAA, GOT1, GSTA3, GSTM5, HK1, HMGCS2, LDHA, LPL, MAT2A, MLYCD, NME3, PLA2G10, PLA2G12A, PLPP2, PPOX, PTGS1, PYCR1, PYGL, SARDH, SGPP1, SYNJ1, UGT1A10, UGT2A3, UGT2B15

Column: 41598_2021_1140_MOESM12_ESM.xlsx-Metabolism_pathways-Unnamed_26
Caption: of Genes and Genomes were downloaded from the Molecular Signatures Database (MSigDB; https://www.gsea-msigdb.org/) (Table **S2**)  Supplementary Table 2
Genes (30): ADH5, ALDH1B1, ALDH4A1, ALDH9A1, ALDOC, AMDHD1, AMT, ASS1, CYP2A13, CYP2C19, EHHADH, FTH1, GSTA1, GSTM1, HK3, KMO, LDHA, LPCAT3, MARS1, MDH2, MTR, NEU4, PFKP, PLA2G2C, PLA2G4B, PLCD4, POLA2, POLR3C, UGT1A8, UGT2A3

Column: 41598_2021_1140_MOESM12_ESM.xlsx-Metabolism_pathways-Unnamed_27
Caption: of Genes and Genomes were downloaded from the Molecular Signatures Database (MSigDB; https://www.gsea-msigdb.org/) (Table **S2**)  Supplementary Table 2
Genes (26): ALDH18A1, ALDH3A2, ALDOB, ASPA, CAD, CANT1, CBS, CHDH, CYP2C8, DGKQ, DLAT, GALT, GLA, GSTA2, HEMK1, HMGCS1, ITPKA, PAFAH1B2, PLA2G2A, PLA2G2F, POLR3G, SUCLA2, UGT1A4, UGT1A7, UGT2B10, UGT2B11

Column: 41598_2021_1140_MOESM12_ESM.xlsx-Metabolism_pathways-Unnamed_28
Caption: of Genes and Genomes were downloaded from the Molecular Signatures Database (MSigDB; https://www.gsea-msigdb.org/) (Table **S2**)  Supplementary Table 2
Genes (27): ACACB, ACER1, ACSL5, ADH1A, ALDH2, ALDH5A1, ALDH7A1, ALOX12, AMPD1, CBS, CYP2C9, CYP3A7, ETNK2, GNE, GSR, ITPA, ITPKB, LCMT1, MAT1A, MDH1, MTMR7, PLA2G2D, POLR3F, SAT1, UGT1A1, UGT2B7, WARS2

Column: 41598_2021_1140_MOESM12_ESM.xlsx-Metabolism_pathways-Unnamed_29
Caption: of Genes and Genomes were downloaded from the Molecular Signatures Database (MSigDB; https://www.gsea-msigdb.org/) (Table **S2**)  Supplementary Table 2
Genes (29): ADH1A, AHCYL2, ALDH5A1, ALDH7A1, AMPD3, ASS1, CTH, CYP2C9, DGKB, EHHADH, FMO5, GFUS, GOT2, GSS, GSTA4, HDC, ITPK1, LPCAT2, MMUT, NAGK, NAGS, NUDT2, PLA2G1B, PLA2G4A, PLPP1, UGT1A1, UGT1A3, UGT1A6, UROD

Column: 41598_2021_1140_MOESM12_ESM.xlsx-Metabolism_pathways-Unnamed_30
Caption: of Genes and Genomes were downloaded from the Molecular Signatures Database (MSigDB; https://www.gsea-msigdb.org/) (Table **S2**)  Supplementary Table 2
Genes (27): AKR1B1, AMPD2, ASAH1, ASNS, BDH2, CDIPT, CHIT1, CTH, CYP2C19, DAO, DGKG, EHHADH, GPX7, GSTA4, LCMT2, OGDHL, PC, PIPOX, PLA2G5, PLD1, PRIM1, RRM1, SUCLG2, UGT1A10, UGT1A3, UGT1A5, UGT2B4

Column: 41598_2021_1140_MOESM12_ESM.xlsx-Metabolism_pathways-Unnamed_31
Caption: of Genes and Genomes were downloaded from the Molecular Signatures Database (MSigDB; https://www.gsea-msigdb.org/) (Table **S2**)  Supplementary Table 2
Genes (26): ACACA, AKR1A1, AMD1, COX15, CYP26B1, CYP2A6, CYP2C19, DAO, GCDH, GLO1, GPX6, GSTM4, INPP4B, MAT2A, NME4, OXCT2, PLA2G12A, PLA2G12B, PLPP2, PPAT, PRIM2, RRM2, SORD, TRMT11, UAP1, UGT1A8

Column: 41598_2021_1140_MOESM12_ESM.xlsx-Metabolism_pathways-Unnamed_32
Caption: of Genes and Genomes were downloaded from the Molecular Signatures Database (MSigDB; https://www.gsea-msigdb.org/) (Table **S2**)  Supplementary Table 2
Genes (25): ACSM2A, ACSS3, ALDH7A1, ASPA, CYP2A7, CYP2C19, CYP2C8, DGKA, DHRS9, GCLC, GMPPA, GOT1, GSTM4, GUCY2D, HMBS, LDHAL6B, MAOB, MPST, NME5, PLA2G4B, PLCE1, PLD2, RENBP, SMPD1, UGT1A7

Column: 41598_2021_1140_MOESM12_ESM.xlsx-Metabolism_pathways-Unnamed_33
Caption: of Genes and Genomes were downloaded from the Molecular Signatures Database (MSigDB; https://www.gsea-msigdb.org/) (Table **S2**)  Supplementary Table 2
Genes (23): ACOX3, ACSM5, ALDH6A1, AOC1, B4GALT6, CHIA, CP, CYP2C8, DPYS, GSTK1, GSTM3, LDHA, LDHAL6A, MAOA, NME1, PFKP, PLA2G1B, PLPP3, POLD4, PTDSS2, TYRP1, UGT1A10, UGT1A6

Column: 41598_2021_1140_MOESM12_ESM.xlsx-Metabolism_pathways-Unnamed_34
Caption: of Genes and Genomes were downloaded from the Molecular Signatures Database (MSigDB; https://www.gsea-msigdb.org/) (Table **S2**)  Supplementary Table 2
Genes (23): ACACB, ACSL1, ATIC, CBR1, CPS1, CYP2B6, DGAT1, DNMT3L, DTYMK, GMPPB, GPX5, GSTM3, INMT, L2HGDH, LIPC, NPL, PGM2L1, PIP5K1C, PLA2G2F, SPTLC2, TAT, TYMP, UGT2A3

Column: 41598_2021_1140_MOESM12_ESM.xlsx-Immune_pathways-Gene_signature
Caption: of Genes and Genomes were downloaded from the Molecular Signatures Database (MSigDB; https://www.gsea-msigdb.org/) (Table **S2**)  Supplementary Table 2
Genes (28): B2M, BACH2, BTLA, CCL16, CCL17, CCL5, CD1A, CD2, CD4, CD40, CD83, CD8A, CLEC4C, CMA1, CXCL10, DDX4, EVI2B, GPR146, HLA-E, IDO1, IFNG, IL12RB2, ITM2C, KLRC1, PDCD1, PMCH, PRF1, VSIR

Column: 41598_2021_1140_MOESM12_ESM.xlsx-Immune_pathways-Unnamed_2
Caption: of Genes and Genomes were downloaded from the Molecular Signatures Database (MSigDB; https://www.gsea-msigdb.org/) (Table **S2**)  Supplementary Table 2
Genes (26): BANK1, CCL22, CD19, CD1E, CD226, CD274, CD38, CD58, CD68, CXCL13, CXCR3, GZMA, HLA-A, HSD17B11, IFIT1, KLRF1, LAG3, LAIR2, LAMP3, MS4A2, PLAT, SELP, TBX21, TMPRSS6, TPO, VSIR

Column: 41598_2021_1140_MOESM12_ESM.xlsx-Immune_pathways-Unnamed_3
Caption: of Genes and Genomes were downloaded from the Molecular Signatures Database (MSigDB; https://www.gsea-msigdb.org/) (Table **S2**)  Supplementary Table 2
Genes (23): AHR, BLK, CCL1, CCND1, CD160, CD209, CD27, CD70, CD8B, CLEC5A, CTLA4, CTSC, CXCR5, GZMB, HLA-C, IFIT2, KDM6B, LGALS9, SMAD2, TAP1, TGFBR2, THEMIS2, TPSAB1

Column: 41598_2021_1140_MOESM12_ESM.xlsx-Immune_pathways-Unnamed_4
Caption: of Genes and Genomes were downloaded from the Molecular Signatures Database (MSigDB; https://www.gsea-msigdb.org/) (Table **S2**)  Supplementary Table 2
Genes (18): BTLA, CCL13, CD244, CD28, CXCL10, CXCL2, CXCR6, CYBB, GLYR1, ICOSLG, IFIT3, IL3RA, LAPTM4B, LGMN, MEGF9, PDCD1LG2, STAT4, TNFRSF9

Column: 41598_2021_1140_MOESM12_ESM.xlsx-Immune_pathways-Unnamed_5
Caption: of Genes and Genomes were downloaded from the Molecular Signatures Database (MSigDB; https://www.gsea-msigdb.org/) (Table **S2**)  Supplementary Table 2
Genes (16): CCL14, CD274, CD38, CD40LG, CD79A, CXCL13, FUCA1, GATA3, HLA-DQB1, ICOS, IRF7, MNDA, NECTIN3, PLAUR, SLAMF1, TFRC

Column: 41598_2021_1140_MOESM12_ESM.xlsx-Immune_pathways-Unnamed_6
Caption: of Genes and Genomes were downloaded from the Molecular Signatures Database (MSigDB; https://www.gsea-msigdb.org/) (Table **S2**)  Supplementary Table 2
Genes (17): AIM2, CD79B, CD80, CTLA4, CXCL9, F5, GPNMB, HLA-DQB2, ICOS, IL12RB2, IL26, IRF8, ISG20, NLRP12, RNF145, TGFBR3, TNFSF14

Column: 41598_2021_1140_MOESM12_ESM.xlsx-Immune_pathways-Unnamed_7
Caption: of Genes and Genomes were downloaded from the Molecular Signatures Database (MSigDB; https://www.gsea-msigdb.org/) (Table **S2**)  Supplementary Table 2
Genes (16): FCRL1, GNLY, HAVCR2, HLA-DQA2, HS3ST2, IL11RA, LILRA4, LTA, MMP7, MX1, NETO2, PADI4, PDCD1LG2, SLAMF1, TIGIT, TNFSF15

Column: 41598_2021_1140_MOESM12_ESM.xlsx-Immune_pathways-Unnamed_8
Caption: of Genes and Genomes were downloaded from the Molecular Signatures Database (MSigDB; https://www.gsea-msigdb.org/) (Table **S2**)  Supplementary Table 2
Genes (16): ADAT2, CCL11, CSF2, FCRL3, GZMB, HLA-DQA1, ICAM1, KLRD1, LAG3, LGMN, MX2, PHEX, SELL, TIGIT, TNFRSF18, TNFSF18

Column: 41598_2021_1140_MOESM12_ESM.xlsx-Immune_pathways-Unnamed_9
Caption: of Genes and Genomes were downloaded from the Molecular Signatures Database (MSigDB; https://www.gsea-msigdb.org/) (Table **S2**)  Supplementary Table 2
Genes (15): CD70, CHST2, HLA-A, HVCN1, IFNG, IL4I1, IRF4, LAIR1, MMP9, MX2, PLD4, RSAD2, TNFRSF25, TNFSF4, TRANK1

Column: 41598_2021_1140_MOESM12_ESM.xlsx-Immune_pathways-Unnamed_10
Caption: of Genes and Genomes were downloaded from the Molecular Signatures Database (MSigDB; https://www.gsea-msigdb.org/) (Table **S2**)  Supplementary Table 2
Genes (14): CTLA4, CXCL9, HLA-DMA, IL12A, IL33, PRKCQ, PTCRA, RALGPS2, TIGIT, TM4SF19, TNFRSF4, TNFSF10, TNFSF8, TNFSF9

Column: 41598_2021_1140_MOESM12_ESM.xlsx-Immune_pathways-Unnamed_11
Caption: of Genes and Genomes were downloaded from the Molecular Signatures Database (MSigDB; https://www.gsea-msigdb.org/) (Table **S2**)  Supplementary Table 2
Genes (9): ANXA1, CXCL12, FCRL5, HLA-DOB, ICOSLG, IL12B, NFE2L3, TNFRSF8, TNFSF9

Column: 41598_2021_1140_MOESM12_ESM.xlsx-Immune_pathways-Unnamed_12
Caption: of Genes and Genomes were downloaded from the Molecular Signatures Database (MSigDB; https://www.gsea-msigdb.org/) (Table **S2**)  Supplementary Table 2
Genes (8): CXCL10, HLA-DRB1, IRF1, KIR3DL1, LIMA1, SIRPG, TLR2, TNFRSF9

Column: 41598_2021_1140_MOESM12_ESM.xlsx-Immune_pathways-Unnamed_13
Caption: of Genes and Genomes were downloaded from the Molecular Signatures Database (MSigDB; https://www.gsea-msigdb.org/) (Table **S2**)  Supplementary Table 2
Genes (8): BMPER, CD86, HFE, IL1R2, LPXN, PLA2G2D, PRF1, TNFSF14

Column: 41598_2021_1140_MOESM12_ESM.xlsx-Immune_pathways-Unnamed_14
Caption: of Genes and Genomes were downloaded from the Molecular Signatures Database (MSigDB; https://www.gsea-msigdb.org/) (Table **S2**)  Supplementary Table 2
Genes (7): BMP8A, HLA-B, ICOS, IL2RG, ITGA2, PDCD1, STAT1

Column: 41598_2021_1140_MOESM12_ESM.xlsx-Immune_pathways-Unnamed_15
Caption: of Genes and Genomes were downloaded from the Molecular Signatures Database (MSigDB; https://www.gsea-msigdb.org/) (Table **S2**)  Supplementary Table 2
Genes (7): CCL5, CXCL11, HLA-DRB5, HSDL2, LAIR1, MX1, TBX21

Column: 41598_2021_1140_MOESM12_ESM.xlsx-Immune_pathways-Unnamed_16
Caption: of Genes and Genomes were downloaded from the Molecular Signatures Database (MSigDB; https://www.gsea-msigdb.org/) (Table **S2**)  Supplementary Table 2
Genes (6): HLA-DOA, HMOX1, HTATIP2, IL21R, LCK, TNFRSF8

Column: 41598_2021_1140_MOESM12_ESM.xlsx-Immune_pathways-Unnamed_17
Caption: of Genes and Genomes were downloaded from the Molecular Signatures Database (MSigDB; https://www.gsea-msigdb.org/) (Table **S2**)  Supplementary Table 2
Genes (6): CD276, FKBP1A, HLA-DPB1, IL17B, TNFSF15, TRAF3IP3

Column: 41598_2021_1140_MOESM12_ESM.xlsx-Immune_pathways-Unnamed_18
Caption: of Genes and Genomes were downloaded from the Molecular Signatures Database (MSigDB; https://www.gsea-msigdb.org/) (Table **S2**)  Supplementary Table 2
Genes (6): CD86, HLA-DRA, TIGIT, TIRAP, TNFRSF14, TNFRSF9

Column: 41598_2021_1140_MOESM12_ESM.xlsx-Immune_pathways-Unnamed_19
Caption: of Genes and Genomes were downloaded from the Molecular Signatures Database (MSigDB; https://www.gsea-msigdb.org/) (Table **S2**)  Supplementary Table 2
Genes (5): CCR8, IDO2, IL33, ILF2, MAL

Column: 41598_2021_1140_MOESM12_ESM.xlsx-Immune_pathways-Unnamed_20
Caption: of Genes and Genomes were downloaded from the Molecular Signatures Database (MSigDB; https://www.gsea-msigdb.org/) (Table **S2**)  Supplementary Table 2
Genes (5): CD276, CX3CR1, LILRB1, LTA, PTGES

Column: 41598_2021_1140_MOESM12_ESM.xlsx-Immune_pathways-Unnamed_21
Caption: of Genes and Genomes were downloaded from the Molecular Signatures Database (MSigDB; https://www.gsea-msigdb.org/) (Table **S2**)  Supplementary Table 2
Genes (6): CCR8, CD40, DOK2, HLA-F, SLC35F2, TNFRSF12A

Column: 41598_2021_1140_MOESM12_ESM.xlsx-Immune_pathways-Unnamed_22
Caption: of Genes and Genomes were downloaded from the Molecular Signatures Database (MSigDB; https://www.gsea-msigdb.org/) (Table **S2**)  Supplementary Table 2
Genes (6): CD6, HLA-G, IL21R, SCARB1, TNFRSF4, TNFSF12

Column: 41598_2021_1140_MOESM12_ESM.xlsx-Immune_pathways-Unnamed_23
Caption: of Genes and Genomes were downloaded from the Molecular Signatures Database (MSigDB; https://www.gsea-msigdb.org/) (Table **S2**)  Supplementary Table 2
Genes (6): AHCYL1, CD14, CSF3, HLA-DMB, PAG1, TNFSF14

Column: 41598_2021_1140_MOESM12_ESM.xlsx-Immune_pathways-Unnamed_24
Caption: of Genes and Genomes were downloaded from the Molecular Signatures Database (MSigDB; https://www.gsea-msigdb.org/) (Table **S2**)  Supplementary Table 2
Genes (6): BLNK, HHLA2, HLA-DPA1, LAX1, SOCS2, TNFSF4

Column: 41598_2021_1140_MOESM12_ESM.xlsx-Immune_pathways-Unnamed_25
Caption: of Genes and Genomes were downloaded from the Molecular Signatures Database (MSigDB; https://www.gsea-msigdb.org/) (Table **S2**)  Supplementary Table 2
Genes (5): BMP3, CD244, ETV7, IFIT3, PLEK

Column: 41598_2021_1140_MOESM12_ESM.xlsx-Immune_pathways-Unnamed_26
Caption: of Genes and Genomes were downloaded from the Molecular Signatures Database (MSigDB; https://www.gsea-msigdb.org/) (Table **S2**)  Supplementary Table 2
Genes (5): BCL2L1, CD274, CX3CL1, PIK3CD, RETNLB

Column: 41598_2021_1140_MOESM12_ESM.xlsx-Immune_pathways-Unnamed_27
Caption: of Genes and Genomes were downloaded from the Molecular Signatures Database (MSigDB; https://www.gsea-msigdb.org/) (Table **S2**)  Supplementary Table 2
Genes (5): BMP5, HAVCR2, IFIT2, RRAGB, SLAMF1

Column: 41598_2021_1140_MOESM12_ESM.xlsx-Immune_pathways-Unnamed_28
Caption: of Genes and Genomes were downloaded from the Molecular Signatures Database (MSigDB; https://www.gsea-msigdb.org/) (Table **S2**)  Supplementary Table 2
Genes (5): ACSL4, CD27, CXCR2, ISG15, XCL1

Column: 41598_2021_1140_MOESM12_ESM.xlsx-Immune_pathways-Unnamed_29
Caption: of Genes and Genomes were downloaded from the Molecular Signatures Database (MSigDB; https://www.gsea-msigdb.org/) (Table **S2**)  Supplementary Table 2
Genes (5): BTLA, CHRNA6, GPR171, OAS2, TNFRSF10D

Column: 41598_2021_1140_MOESM12_ESM.xlsx-Immune_pathways-Unnamed_30
Caption: of Genes and Genomes were downloaded from the Molecular Signatures Database (MSigDB; https://www.gsea-msigdb.org/) (Table **S2**)  Supplementary Table 2
Genes (5): BATF, BMP2, LGALS9, REL, XCL2

Column: 41598_2021_1140_MOESM12_ESM.xlsx-Immune_pathways-Unnamed_31
Caption: of Genes and Genomes were downloaded from the Molecular Signatures Database (MSigDB; https://www.gsea-msigdb.org/) (Table **S2**)  Supplementary Table 2
Genes (5): CXCL14, LAX1, OAS3, TBX21, TMIGD2

Column: 41598_2021_1140_MOESM12_ESM.xlsx-Immune_pathways-Unnamed_32
Caption: of Genes and Genomes were downloaded from the Molecular Signatures Database (MSigDB; https://www.gsea-msigdb.org/) (Table **S2**)  Supplementary Table 2
Genes (5): ADPRH, CCL28, CD2, CD28, CD44

Column: 41598_2021_1140_MOESM12_ESM.xlsx-Immune_pathways-Unnamed_33
Caption: of Genes and Genomes were downloaded from the Molecular Signatures Database (MSigDB; https://www.gsea-msigdb.org/) (Table **S2**)  Supplementary Table 2
Genes (5): CD48, CD53, CXCL3, PPARG, TNFRSF4

Column: 41598_2021_1140_MOESM12_ESM.xlsx-Immune_pathways-Unnamed_34
Caption: of Genes and Genomes were downloaded from the Molecular Signatures Database (MSigDB; https://www.gsea-msigdb.org/) (Table **S2**)  Supplementary Table 2
Genes (5): ANKRD10, BMP6, BST2, KLHL6, TNFRSF25

Column: 41598_2021_1140_MOESM12_ESM.xlsx-Immune_pathways-Unnamed_35
Caption: of Genes and Genomes were downloaded from the Molecular Signatures Database (MSigDB; https://www.gsea-msigdb.org/) (Table **S2**)  Supplementary Table 2
Genes (5): CCL21, CD274, CD40LG, OAS1, SLAMF6

Column: 41598_2021_1140_MOESM12_ESM.xlsx-Immune_pathways-Unnamed_36
Caption: of Genes and Genomes were downloaded from the Molecular Signatures Database (MSigDB; https://www.gsea-msigdb.org/) (Table **S2**)  Supplementary Table 2
Genes (5): ADORA2A, CASP1, CD40, CXCL9, NOX1

Column: 41598_2021_1140_MOESM12_ESM.xlsx-Immune_pathways-Unnamed_37
Caption: of Genes and Genomes were downloaded from the Molecular Signatures Database (MSigDB; https://www.gsea-msigdb.org/) (Table **S2**)  Supplementary Table 2
Genes (5): CCL23, LY75, PLA2G2A, SIT1, VTCN1

Column: 41598_2021_1140_MOESM12_ESM.xlsx-Immune_pathways-Unnamed_38
Caption: of Genes and Genomes were downloaded from the Molecular Signatures Database (MSigDB; https://www.gsea-msigdb.org/) (Table **S2**)  Supplementary Table 2
Genes (5): CD160, IFIT1, IL6, NPTN, TNFRSF4

Column: 41598_2021_1140_MOESM12_ESM.xlsx-Immune_pathways-Unnamed_39
Caption: of Genes and Genomes were downloaded from the Molecular Signatures Database (MSigDB; https://www.gsea-msigdb.org/) (Table **S2**)  Supplementary Table 2
Genes (5): CD44, CD79A, IFITM3, SSTR3, TNFRSF18

Column: 41598_2021_1140_MOESM12_ESM.xlsx-Immune_pathways-Unnamed_40
Caption: of Genes and Genomes were downloaded from the Molecular Signatures Database (MSigDB; https://www.gsea-msigdb.org/) (Table **S2**)  Supplementary Table 2
Genes (5): CD247, GRSF1, IL17RD, IL1RN, TNFSF18
